Paper: PMC7995642
Source: Rummagene, which extracts columns of genes from supplementary tables. Genes are given as human symbols even where the study used another organism, and not in the table's order.

Column: v1.xml-Table_II-Formulation_No; v1.xml-Table_III-Formulation_No
Genes (10): ATP5PF, F11, F5, F9, F7, F12, F10, F3, F8, F2
